Paper: PMC2892122
Source: Rummagene, which extracts columns of genes from supplementary tables. Genes are given as human symbols even where the study used another organism, and not in the table's order.

Column: v1.xml-Table_4-Gene
Genes (6): APOE EPHA4 NXPH1 TOMM40 TP63 UBE2D1
